Paper: PMC9240602
Gene lists read by software from the paper's tables and supplementary files (Rummagene). Names were converted to human gene symbols, whatever the organism studied; row order is not kept.

Column: fpsyg-13-898946.nxml--Unnamed_0
Genes (6): ELANE, HP, OCA2, POMT1, RENBP, TCN1
